Paper: PMC7344141
Gene lists read by software from the paper's tables and supplementary files (Rummagene). Names were converted to human gene symbols, whatever the organism studied; row order is not kept.

Column: Data_Sheet_1.docx-1-Gene
Caption: MSCs were isolated from human bone marrow aspirates from patients (17–73 years old, **Table S1**)  Click here for additional data file
Genes (8): RPS27A PPARG ACAN ALPL SOX9 HPRT1 GAPDH COL2A1
